Paper: PMC9886283 (part 198 of 238)
Gene lists read by software from the paper's tables and supplementary files (Rummagene). Names were converted to human gene symbols, whatever the organism studied; row order is not kept.

Column: Table1.XLSX-target_module_dn_symbol-Unnamed_156
Caption: Click here for additional data file
Genes (2476): AAAS AAMP AAR2 AARS1 AASDHPPT AASS AATF ABCA1 ABCC8 ABCD2 ABCF1 ABHD10 ABHD11 ABHD14A ABHD17B ABHD3 ABLIM3 ABT1 ACACA ACACB ACADVL ACAT2 ACBD3 ACKR4 ACO1 ACOT7 ACOT8 ACOT9 ACP2 ACP3 ACSL1 ACTB ACTN1 ACTN4 ACTR1A ACTR8 ACVRL1 ADAM11 ADAM17 ADAM30 ADAMTS1 ADAMTSL3 ADAMTSL4 ADAP1 ADAP2 ADCY6 ADCY8 ADGRL4 ADH5 ADI1 ADK ADM ADM2 ADNP ADO ADSL ADTRP AEN AGAP2 AGPAT2 AGR2 AHCTF1 AHNAK2 AIMP2 AK1 AK2 AKAP12 AKAP7 AKIRIN1 AKR7A2 AKT1 AKTIP ALDH18A1 ALDH1A1 ALDH1A2 ALDH1A3 ALDH1L1 ALDH2 ALDH3B1 ALDOA ALDOC ALG6 ALG8 ALOX12 ALPK1 ALPK3 AMD1 AMFR AMT ANAPC1 ANAPC10 ANAPC13 ANAPC5 ANG ANGPTL4 ANKMY2 ANKRD12 ANKRD28 ANKRD49 ANKRD6 ANO3 ANP32B ANP32E ANXA11 ANXA2 ANXA5 ANXA7 AOAH AOPEP AP1AR AP1M2 AP2B1 AP3B2 AP5M1 APAF1 APBB1 APBB2 APH1B APLNR APOBEC3G APOBR APOC1 APOL3 APOL6 APP APPL2 AQR ARAF ARC ARCN1 AREL1 ARF5 ARFGEF1 ARFIP1 ARFIP2 ARG1 ARHGAP19 ARHGAP24 ARHGAP35 ARHGEF1 ARHGEF10 ARHGEF10L ARHGEF11 ARHGEF12 ARHGEF15 ARHGEF16 ARHGEF40 ARHGEF6 ARHGEF9 ARID1A ARL4A ARL4C ARL6IP1 ARMCX4 ARMH3 ARNT2 ARPC3 ARPC4 ARPC5 ARPP19 ARSB ARSF ARSJ ARVCF ASAP3 ASB9 ASF1B ASH2L ASIC1 ASTE1 ASTN2 ATF1 ATF5 ATF6 ATF7IP ATG13 ATG7 ATIC ATP11B ATP13A1 ATP1A1 ATP1B1 ATP5F1E ATP5IF1 ATP5MC1 ATP5MC2 ATP5MC3 ATP5MF ATP5MJ ATP6V0B ATP8B2 ATRAID ATRX AVL9 AZGP1 B3GALT2 B4GAT1 B9D1 BAG3 BANF1 BARX2 BASP1 BAZ1A BAZ1B BAZ2B BBOF1 BBS9 BCAM BCAP31 BCL2 BCL2L10 BCL2L11 BCL7B BCL7C BDH1 BEST1 BET1L BEX4 BFAR BFSP1 BGN BHLHE40 BHLHE41 BIN1 BIRC5 BLK BLNK BLTP1 BLVRA BMERB1 BMP4 BMPR2 BNC1 BNIP3 BNIP3L BOP1 BRCA1 BRCA2 BRD3OS BRD7 BRD8 BRINP1 BRIX1 BRMS1 BRPF1 BSN BTBD8 BTF3 BTG1 BTG2 BTN3A1 BTN3A2 BUB1 BUB3 BUD23 BUD31 BZW1 C14orf132 C1QA C1QBP C1orf174 C2CD3 C3 C3AR1 C5 C5orf15 CA12 CA6 CAB39L CABP1 CACFD1 CACNA1C CACNA1H CACNA1I CACNA2D1 CACNA2D2 CACNG4 CALCOCO1 CALHM2 CALU CALY CAMK1D CAMK2A CAMK2B CAMKV CANT1 CAP1 CAPN10 CAPN11 CAPN2 CAPNS1 CAPRIN1 CAPZA1 CARD9 CARHSP1 CARM1 CASP1 CASP2 CASP3 CASP7 CASS4 CAV1 CAVIN3 CBFB CBLB CBX3 CBX7 CBX8 CC2D1A CCDC177 CCDC25 CCDC6 CCDC90B CCHCR1 CCNA2 CCNB1 CCNB1IP1 CCNB2 CCND2 CCNF CCNG1 CCNI CCR4 CCT4 CCT5 CCT7 CD226 CD28 CD302 CD36 CD4 CD44 CD5 CD53 CD59 CD63 CD68 CD7 CD81 CD82 CD84 CDA CDC16 CDC20 CDC25A CDC42 CDC42BPA CDC42SE1 CDC45 CDH13 CDH15 CDH16 CDH19 CDH2 CDH4 CDH8 CDIP1 CDK1 CDK2 CDK2AP1 CDK2AP2 CDK3 CDK4 CDK5RAP2 CDK9 CDKL1 CDKL2 CDKN1A CDKN3 CEBPB CEBPZ CELSR3 CEMIP2 CENPF CENPM CENPN CENPO CEP162 CEP43 CEP55 CEP63 CETN2 CFAP410 CFAP69 CFB CGGBP1 CHAD CHAF1A CHCHD2 CHCHD3 CHCHD7 CHD3 CHD5 CHD8 CHD9 CHEK2 CHERP CHGA CHM CHMP2A CHMP2B CHMP4A CHMP6 CHRNA10 CHST8 CHSY1 CIAPIN1 CIRBP CISH CKAP2 CKLF CLDN11 CLDN5 CLDN8 CLIC4 CLSTN1 CLTA CLTB CLTC CMA1 CMAS CMC2 CMTM6 CNDP2 CNIH1 CNOT1 CNOT6 CNOT9 CNP CNPY2 CNR2 CNTLN COA1 COA3 COBLL1 COG4 COIL COL4A4 COL4A6 COL7A1 COL8A2 COL9A1 COLEC12 COLQ COMMD10 COPA COPB2 COPS3 COPS4 COPS6 COPS8 COQ2 COQ3 CORIN COX16 COX4I1 COX6A1 COX6B1 COX7B COX8A CPE CPLX2 CPM CPNE1 CPNE3 CPNE6 CPQ CPSF6 CRABP1 CRABP2 CREB3 CREBL2 CRHR1 CRLF3 CRMP1 CRTAP CRY1 CRYBG3 CRYM CRYZ CSE1L CSF2 CSK CSRP1 CSRP2 CSTB CSTF2 CSTPP1 CTDP1 CTNND1 CTNND2 CTPS1 CTR9 CTSA CTSC CTSD CTSF CTSL CTSS CUL2 CUL4B CUL7 CUTA CXADR CXCL1 CXCL9 CYB561D2 CYB5R2 CYBA CYC1 CYLD CYP2D6 CYP7B1 CYREN CYTH4 DAAM2 DAB2 DAGLA DALRD3 DAP3 DAPP1 DARS1 DAZAP1 DBF4B DBI DCAF1 DCAF10 DCAF16 DCK DCLK2 DCLRE1C DCPH1 DCTD DCTN1 DCTN3 DCTPP1 DCX DCXR DDB2 DDN DDX11 DDX39A DDX3Y DDX42 DDX46 DDX50 DDX54 DEAF1 DECR1 DECR2 DEF6 DEK DENND1B DFFA DHCR7 DHPS DHX15 DHX34 DHX38 DHX57 DHX58 DIAPH1 DIO3 DIS3 DIXDC1 DKK1 DLC1 DLD DLG2 DLG3 DLGAP5 DLK2 DLST DMAC2 DMPK DNAI2 DNAJA1 DNAJB1 DNAJB4 DNAJB5 DNAJC1 DNAJC10 DNAJC2 DNAJC28 DNAL4 DNM1L DNMBP DNMT3A DNTTIP2 DOCK4 DOK2 DOK5 DOLK DONSON DPAGT1 DPY19L1 DR1 DRAM1 DSN1 DTX2 DUS1L DUSP11 DUSP22 DUSP3 DUSP4 DUSP5 DUT DYM DYNC1I2 DYNC1LI1 DYNC2H1 DYNLL1 DYNLRB1 DYNLT1 DYNLT3 E2F1 E2F3 E2F8 EBP ECD ECH1 ECHDC1 ECPAS ECT2 EDF1 EDNRA EED EEF1A1 EEF1D EEIG1 EFCAB11 EFCC1 EFHD2 EFL1 EFNA4 EFS EGFL6 EGR4 EHD1 EHMT1 EIF1 EIF2AK1 EIF2AK3 EIF2S2 EIF3B EIF3D EIF4A1 EIF4A3 EIF4B EIF4EBP1 EIF5 ELAVL1 ELMO3 ELOA ELOVL6 ELP5 ELSPBP1 EMC1 EMP2 EMSY EN1 ENO1 ENOPH1 ENPP1 ENTPD6 ENTPD7 ENTREP1 EPAS1 EPB41L1 EPB41L2 EPHA5 EPHB1 EPHB3 EPHB4 EPRS1 EPS8 ERBB4 ERCC5 ERCC6L ERG ERGIC3 ERH ERICH1 ERLIN1 ERMP1 ERN1 ERP29 ESD ESR2 ESRP2 ESYT1 ETFB ETHE1 EVL EVPL EXO1 EXOC1 EXOG EXOSC10 EXOSC2 EXOSC4 EXOSC5 EXOSC9 EXPH5 EXT1 EXTL3 EYA3 EZH2 EZR F2RL1 FA2H FAAH FAAP100 FABP5 FADS2 FAF1 FAM13B FAM162A FAM163A FAM168B FAM222B FAM3A FAM53B FANCA FANCC FANCG FANCI FANCL FARS2 FASTKD4 FBL FBXL5 FBXL6 FBXO42 FBXO7 FCER1G FCGBP FCRL2 FDFT1 FDPS FEM1B FEZF2 FFAR3 FGF5 FGFBP1 FGR FH FHIP2B FHL3 FIG4 FILIP1L FIS1 FKBP1A FKBP3 FMNL1 FMO3 FN3KRP FNBP1 FNDC4 FOCAD FOLR3 FOSL1 FOXE1 FOXJ3 FOXO3 FOXO4 FPGT FRAT1 FRMPD4 FRS3 FRZB FSCN1 FSTL1 FTH1 FTL FTO FUCA1 FUS FUT1 FUT2 FUT9 FXR2 FXYD5 FZD1 FZD7 FZR1 G0S2 G3BP1 G6PC3 GAB2 GABPA GABPB1 GABRA1 GABRA4 GABRB3 GABRE GADD45A GALE GALNT1 GAN GANAB GAR1 GASK1B GATA6 GCAT GCFC2 GCKR GCNT3 GDF15 GEMIN6 GFPT1 GFUS GGCT GGCX GGH GGT5 GIMAP5 GIMAP6 GINS1 GJA5 GJB3 GJC2 GK3 GLB1 GLB1L2 GLIPR1 GLOD4 GLRX2 GLRX3 GLS GLT8D1 GLYR1 GMFG GMPR2 GNA11 GNAI2 GNAL GNAS GNB1 GNB1L GNB5 GNE GNG12 GNL3 GOLGA1 GOLGA3 GOLGA7 GPATCH2L GPATCH3 GPATCH8 GPN1 GPR153 GPR157 GPR19 GPR37L1 GPR4 GPR63 GPR65 GPR85 GPR87 GPRASP3 GPRC5B GPX1 GPX2 GPX3 GPX4 GRAMD1B GRB2 GRB7 GRIA2 GRIN1 GRM3 GRP GRSF1 GRTP1 GSDMB GSDMD GSK3B GSS GSTA1 GSTK1 GSTP1 GTF2B GTF2E2 GTF2H1 GTF2H5 GTF3C2 GTPBP3 GUSB GYS1 GZMH H2AC18 H2BC21 H2BC5 H3-3B HACD3 HADH HADHB HAGH HARS2 HCFC1 HCLS1 HCN2 HDAC1 HDAC3 HDAC4 HDAC5 HDDC2 HDGFL3 HDLBP HEATR3 HERC2 HES2 HEXB HEY2 HGS HIF3A HIGD1B HIGD2A HINFP HIPK2 HIRIP3 HIVEP2 HJURP HLA-DRB1 HMCES HMG20A HMG20B HMGB1 HMGCL HMGN3 HMGN5 HMOX1 HNRNPA2B1 HNRNPD HNRNPDL HNRNPF HNRNPH1 HNRNPL HNRNPR HNRNPUL1 HOMER1 HOXA10 HOXA2 HOXA3 HOXC5 HOXC6 HOXD3 HPCA HPGDS HPRT1 HRAS HRK HROB HSBP1 HSPA14 HSPA4L HSPA6 HSPA8 HSPA9 HSPB1 HSPB3 HSPE1 HSPG2 HYAL1 HYAL4 HYI IARS1 IARS2 IBTK ICA1 ICAM5 IDH1 IDI1 IDUA IER5 IFRD1 IFRD2 IGF1R IGFBP3 IGFBP4 IGFBP7 IK IKBKG IKZF5 IL10 IL10RB IL11RA IL1RN IL23A IL36R IL36RN IL6R IL6ST IL7 ILF2 ILK IMPA1 IMPA2 IMPDH1 IMPDH2 INAVA ING4 INHBA INPP4A INPP5F INPPL1 INSR INTS11 INTS12 INTS15 INTS6 INTS8 IP6K1 IP6K2 IPO5 IPO9 IQSEC2 IRAG2 IRAK1 IRF1 IRF2BP1 IRX4 ITCH ITGA1 ITGA8 ITGAE ITGAM ITGB1BP1 ITGB1BP2 ITGB2 IVL JADE1 JCAD JMJD6 JPH2 JPT1 KALRN KANK3 KARS1 KAT5 KAT7 KATNA1 KCNA1 KCND1 KCNH6 KCNJ10 KCNJ12 KCNJ9 KCNK7 KCNMA1 KCNMB3 KCNN4 KCTD15 KCTD17 KCTD9 KDM4A KDM4C KDM5C KERA KHDRBS2 KHSRP KIAA0319 KIAA1549L KIDINS220 KIF11 KIF13B KIF14 KIF15 KIF17 KIF18A KIF18B KIF20A KIF20B KIF22 KIF3B KIF4A KIF5B KIFC1 KIN KLC1 KLF10 KLF2 KLF6 KLF7 KLF8 KLHDC3 KLHL12 KLHL21 KLHL22 KLHL24 KLHL36 KMT2A KNL1 KPNA2 KRABD4 KRAS KRI1 KRT10 KRT16 KRT18 KRT32 KRT37 KRT5 KRT9 LAD1 LAIR1 LAMA4 LAMB4 LAMC1 LAMP3 LAPTM4A LASP1 LATS1 LBP LDAH LDB2 LDHB LETMD1 LGALS1 LGALS4 LGI1 LHCGR LHPP LILRB5 LINS1 LITAF LONP1 LOX LPAR2 LPAR6 LPGAT1 LPIN2 LPP LRBA LRFN3 LRIF1 LRP8 LRRC1 LRRC59 LRRC8E LRRFIP1 LSM1 LSM12 LSM2 LSM4 LSM5 LSM7 LSP1 LSR LST1 LTA4H LXN LY6G5C LY75 LYPD3 LYPLA1 LYRM1 LYRM4 MACO1 MAF MAGED1 MAGEH1 MAGI2 MAK16 MAN2B1 MAN2C1 MAP2 MAP2K1 MAP2K2 MAP2K3 MAP3K4 MAP3K7 MAP3K9 MAP4K3 MAPK1 MAPK1IP1L MAPK3 MAPK6 MAPK7 MAPKBP1 MARCO MARF1 MARK4 MATR3 MAU2 MB MBIP MBTD1 MC4R MCL1 MCM2 MCM3AP MCM5 MCM6 MCMBP MCOLN3 MCTS1 MCUR1 MDN1 ME2 MECR MED17 MED24 MED28 MELK MEST METAP1 METTL1 METTL17 MFSD1 MGAT3 MGAT4B MGRN1 MICA MICAL3 MIF MINDY2 MKI67 MKKS MKNK1 MKS1 MLST8 MMP14 MMP15 MMRN2 MNDA MOBP MOCS1 MOCS3 MOGS MOSPD3 MPG MPHOSPH8 MPRIP MPZL1 MR1 MRFAP1L1 MRM3 MRNIP MRPL12 MRPL16 MRPL17 MRPL19 MRPL20 MRPL23 MRPL24 MRPL3 MRPL58 MRPS11 MRPS12 MRPS15 MRPS16 MRPS18B MRPS2 MRPS27 MRPS33 MRPS34 MRPS35 MSH6 MSR1 MSRB1 MSRB2 MT2A MTAP MTCH1 MTCH2 MTERF3 MTG1 MTHFD2 MTHFD2L MTOR MTRF1 MTRR MUL1 MUS81 MXD4 MXI1 MYC MYCBP MYCT1 MYF5 MYH11 MYH7B MYH9 MYL12A MYL9 MYLK MYO1F MYO9A MYOF MYOM2 MYOZ1 NAA10 NAA50 NAB2 NABP1 NACA NACAD NAGK NAGPA NALF2 NANS NAP1L3 NAP1L4 NAPA NBEAL2 NCAM2 NCAPD2 NCAPD3 NCAPG2 NCAPH NCBP1 NCK2 NCR3 NCSTN NDC1 NDFIP1 NDRG3 NDST3 NDUFA1 NDUFB11 NDUFB3 NDUFB7 NDUFS3 NEBL NECAP1 NEK2 NEK4 NET1 NEU3 NEURL1 NEUROD2 NFASC NFATC4 NFIB NFKBIL1 NFYB NFYC NHERF1 NHLH2 NHP2 NIBAN1 NIN NINL NIPAL3 NIPBL NIPSNAP1 NIT1 NIT2 NKAPD1 NKX2-2 NKX3-1 NME4 NOCT NOD1 NOL8 NOLC1 NONO NOP56 NOTCH2 NOVA2 NPC1 NPC2 NPDC1 NPEPL1 NPIPB3 NPLOC4 NPM3 NRAS NRDE2 NRG1 NRG2 NRGN NRIP1 NRP2 NRXN1 NRXN2 NSA2 NSD3 NSF NSG2 NSUN5 NTAN1 NTAQ1 NTSR2 NUBP2 NUCKS1 NUDCD3 NUDT11 NUDT18 NUFIP1 NUP155 NUP160 NUP214 NUP62 NUP85 NUP88 NUP98 NUSAP1 NXN NXT1 OARD1 OCEL1 ODR4 OGDH OGFRL1 OGT OIP5 OLFML1 OPCML OR12D2 ORAI3 ORC2 ORC5 OSBP2 OSBPL8 OSBPL9 OSGEP OTUD3 OVOL2 OXCT1 OXTR P2RY1 P2RY2 P3H3 P4HB PA2G4 PABPC1 PACC1 PACSIN2 PAF1 PAFAH2 PAICS PAIP2B PAK5 PALLD PALS1 PAN2 PARD3 PARD6A PARM1 PARN PARP2 PARVA PATZ1 PAX6 PBLD PBX2 PCBP4 PCDH1 PCDHB3 PCDHGC3 PCLAF PCLO PCM1 PCMT1 PCNA PCSK1 PCSK2 PCYOX1L PCYT1B PDCD10 PDE10A PDE2A PDE4B PDE5A PDE6B PDE8A PDGFRA PDIA6 PDK3 PDLIM2 PDLIM7 PDP1 PDSS1 PDXK PDZD2 PEA15 PEBP1 PELI1 PEMT PEPD PER1 PEX12 PEX14 PEX3 PEX5L PFAS PFKFB1 PFKFB2 PFKL PFKP PGAM1 PGGHG PGLYRP4 PGM5 PGRMC1 PHB1 PHKA2 PHKB PHKG1 PHKG2 PHLPP1 PHTF2 PHYHIP PI4K2A PIAS4 PICALM PICK1 PIEZO2 PIGG PIGH PIGK PIH1D1 PIK3C2G PIK3CA PIKFYVE PIP5K1B PIP5K1C PIPOX PITRM1 PJA2 PKIG PKMYT1 PKN1 PKNOX1 PKNOX2 PKP1 PLA2G15 PLA2G2A PLA2G4A PLA2G7 PLAAT3 PLAGL1 PLBD1 PLCG1 PLCH2 PLCL2 PLD2 PLEK PLEKHA2 PLEKHB1 PLEKHH3 PLEKHM2 PLIN3 PLK1 PLK3 PLK4 PLOD3 PLPPR1 PLSCR1 PLXNA2 PLXNA3 PLXNB1 PMPCA PMPCB PNN PNOC PNPLA2 POGLUT1 POGLUT2 POLA2 POLD1 POLD2 POLDIP2 POLE2 POLL POLR2B POLR2C POLR2F POLR2G POLR2H POLR2I POLR2K POLR2L POLR3D POLRMT POMGNT1 POP5 POP7 POT1 POU2AF1 PPA1 PPA2 PPCS PPID PPIE PPIF PPIP5K1 PPM1H PPP1CA PPP1CC PPP1R14B PPP1R16B PPP1R17 PPP1R37 PPP1R3C PPP1R8 PPP2CA PPP2R2A PPP2R3A PPP2R5E PPP4R2 PPP6R1 PPP6R2 PPP6R3 PRAMEF10 PRC1 PRCP PRDM5 PRDX1 PRDX2 PRDX4 PRELID3B PREP PRICKLE3 PRKAB1 PRKAB2 PRKAG1 PRKAR1A PRKAR2B PRKCSH PRKD2 PRKN PRKX PRMT1 PRMT2 PRMT5 PROCR PROM1 PRORP PROSER1 PRPF4 PRPF8 PRPS2 PRR14 PRR7 PRRG4 PRSS3 PRUNE1 PRUNE2 PSAT1 PSD4 PSIP1 PSMA3 PSMA6 PSMA7 PSMB1 PSMB4 PSMB5 PSMB8 PSMC5 PSMD1 PSMD13 PSMD14 PSMD2 PSMD3 PSMD4 PSMD9 PSME2 PSME3 PSMG2 PSTPIP1 PTBP1 PTDSS1 PTEN PTGES PTGES3 PTGIR PTGS1 PTH1R PTK2 PTK2B PTOV1 PTP4A2 PTPN12 PTPN7 PTPN9 PTPRA PTPRB PTPRC PTPRF PTPRT PTTG1 PUF60 PUM3 PURA PVR PWP1 PXDN PXN PYGB QTRT1 RAB11A RAB11FIP5 RAB13 RAB1A RAB27A RAB33A RAB40B RAB4A RAB5A RAB5C RAB7A RABAC1 RABGAP1L RABGGTA RABIF RACGAP1 RAD51AP1 RAD54L RAE1 RAF1 RALB RALBP1 RALGAPA1 RAMP2 RANBP1 RANBP10 RANBP2 RAP2B RAPGEF3 RARRES1 RARS1 RASA3 RASAL1 RASGRP2 RASL10A RASSF1 RB1CC1 RBBP4 RBBP6 RBKS RBL2 RBM14 RBM15 RBM23 RBM25 RBM28 RBM3 RBM34 RBM4 RBM42 RBM48 RBM5 RBMS2 RBMX RBPMS RCAN1 RCC1 RCHY1 RCN2 RDH11 RECK RECQL4 REEP4 RER1 RETREG3 REXO2 REXO4 RFC2 RFC4 RFK RFX2 RGL1 RGL2 RGS10 RGS11 RGS14 RHBDD3 RHCE RHEB RHOA RHOB RHOF RHOQ RHOT2 RIBC2 RIF1 RIMS2 RIPK1 RIPK2 RIPOR2 RIT1 RLN2 RNASE1 RND3 RNF111 RNF115 RNF122 RNF123 RNF14 RNF187 RNF220 RNF4 RNF6 RNF8 RNGTT RNH1 ROBO4 ROCK2 RPA1 RPA3 RPAP2 RPGRIP1L RPH3A RPL12 RPL14 RPL15 RPL17 RPL23A RPL24 RPL26L1 RPL27 RPL27A RPL28 RPL30 RPL32 RPL35 RPL36 RPL36AL RPL37A RPL38 RPL4 RPL41 RPL6 RPLP1 RPLP2 RPN1 RPP30 RPP40 RPS13 RPS15A RPS16 RPS19 RPS20 RPS21 RPS24 RPS27 RPS27L RPS3A RPS4X RPS4Y1 RPS6KB1 RPSA RPUSD2 RRAD RRAGA RRAGB RRBP1 RRP15 RRP1B RSBN1 RSRC1 RSRC2 RTCB RTN3 RUNDC3A RUNDC3B RUSC2 RUVBL1 RWDD2A RWDD2B RXRB RXYLT1 RYBP RYR1 RYR2 S100A11 S100A13 S100A14 S100A3 S100A4 S100A5 S100A9 S1PR4 SAC3D1 SACM1L SACS SAMD9 SAR1A SAR1B SARAF SAV1 SCAF8 SCAMP2 SCAND1 SCARB1 SCD SCG2 SCLY SCML1 SCN2B SCN3A SCN8A SCNM1 SCNN1A SCO2 SCRIB SCRN1 SDC1 SDHA SDHB SDR39U1 SEC11A SEC13 SEC16A SEC24A SEC24B SEC61A1 SEC61B SEC61G SEH1L SELENOP SEMA6A SEMA6C SENP7 SEPHS2 SERBP1 SERPINB13 SERPINB4 SERPING1 SERPINH1 SETD1B SEZ6L SF3A3 SF3B3 SFXN1 SGPL1 SGPP1 SGSH SGTA SH2D2A SH3BGR SH3TC2 SHB SHCBP1 SHMT2 SHOX2 SIAH2 SIGIRR SIGLEC7 SIK3 SIKE1 SINHCAF SIRT2 SIRT4 SIRT5 SIT1 SIVA1 SKA1 SLC11A1 SLC12A5 SLC14A2 SLC15A3 SLC20A1 SLC20A2 SLC24A3 SLC25A10 SLC25A11 SLC25A12 SLC25A15 SLC25A23 SLC27A3 SLC27A5 SLC27A6 SLC28A3 SLC2A4RG SLC34A2 SLC35A3 SLC35A5 SLC35B1 SLC35E2B SLC35F2 SLC35H1 SLC37A4 SLC38A10 SLC39A14 SLC39A4 SLC4A3 SLC50A1 SLC52A1 SLC6A12 SLC6A8 SLC75A1 SLC7A1 SLC7A8 SLC8A2 SLC9A2 SLIRP SLK SMAD7 SMAD9 SMARCA4 SMARCA5 SMARCC1 SMARCC2 SMARCE1 SMC1A SMC2 SMC4 SMG1 SMG5 SMG7 SMG8 SMNDC1 SMS SNAPC1 SNCG SND1 SNF8 SNRK SNRNP200 SNRNP40 SNRNP70 SNRPA1 SNRPB SNRPC SNRPD1 SNRPF SNRPG SNW1 SNX13 SNX16 SNX17 SNX24 SNX6 SNX7 SOCS3 SORT1 SOSTDC1 SOWAHC SOX15 SOX3 SOX4 SOX5 SP3 SPAG5 SPAG7 SPATA20 SPATA7 SPATS2L SPCS3 SPDL1 SPEG SPIDR SPINT1 SPINT2 SPR SPRY1 SPSB1 SPTBN5 SPTLC1 SRCAP SREBF1 SREBF2 SRGAP3 SRM SRP54 SRP72 SRPRA SRPRB SRRT SRSF3 SRSF7 SS18L1 SSBP1 SSR2 SSR3 SST ST3GAL1 STAMBP STAT6 STEEP1 STK16 STK25 STK4 STMN1 STMN3 STMN4 STN1 STOM STON1 STRN STUB1 STX16 STX3 STXBP2 SUB1 SUGCT SUGP2 SULF1 SUMO3 SUPT16H SUSD4 SUV39H1 SUV39H2 SUZ12 SV2A SYNCRIP SYNDIG1 SYNGR2 SYNM SYNPO SYPL1 SYT11 SYT5 SZRD1 TACC2 TACC3 TAF12 TAF13 TAF4B TAF6 TAGLN3 TALDO1 TANC2 TAOK3 TARBP2 TARDBP TAS2R16 TASOR TATDN2 TBC1D10B TBC1D22A TBC1D2B TBC1D4 TBC1D5 TBC1D9 TBCB TBCD TBL3 TBX6 TCERG1 TCF15 TCF7L1 TCF7L2 TCFL5 TCN2 TCOF1 TCTA TCTN3 TDG TDRKH TEAD3 TEK TEP1 TERF2 TESK1 TEX10 TFAM TFB2M TFDP1 TFEC TFG TFPI2 TFRC TGFA TGFB3 THAP11 THAP12 THOC5 THOC7 THTPA THUMPD1 THYN1 TIMELESS TIMM10 TIMM13 TIMM17A TIMM17B TIMM8A TIMM9 TIMP2 TIPIN TJAP1 TK1 TK2 TKT TLCD3A TLE1 TLK2 TLR1 TLR7 TM6SF1 TM9SF2 TM9SF3 TM9SF4 TMCO1 TMED2 TMED9 TMEFF1 TMEM106C TMEM11 TMEM126B TMEM135 TMEM151B TMEM185B TMEM214 TMEM35A TMEM40 TMEM59 TMEM63A TMEM97 TMEM9B TMOD3 TMPRSS3 TMX1 TNFAIP8 TNFRSF10B TNFRSF12A TNFRSF17 TNFRSF1A TNFSF14 TNFSF15 TNIP1 TNNI3 TNPO1 TNPO2 TOE1 TOM1 TOM1L2 TOMM34 TOMM40 TOP1 TOP2B TOPBP1 TOX4 TP53I11 TP63 TP73 TPI1 TPM1 TPR TPST2 TPX2 TRABD TRAF6 TRAIP TRAPPC3 TRAPPC6A TRAPPC9 TREM2 TRIAP1 TRIB3 TRIM13 TRIM24 TRIM31 TRIM32 TRIM36 TRIM37 TRIM46 TRIM5 TRIP10 TRIP12 TRMT1L TROAP TRPC1 TRPC4 TRPM2 TSC1 TSC2 TSG101 TSHZ2 TSKS TSLIG2 TSN TSNAX TSPAN12 TSPAN14 TSPAN2 TSPAN3 TSPAN4 TSPAN6 TSPYL1 TST TTC1 TTC19 TTC38 TTLL1 TTLL12 TTN TUBA1A TUBA1B TUBB TUBG1 TUBG2 TUSC3 TWIST1 TXN TXNDC9 TXNL4A TXNRD1 TYMS TYROBP TZMP1 U2AF2 UAP1 UAP1L1 UBA3 UBAP1 UBAP2 UBE2A UBE2B UBE2G1 UBE2H UBE2S UBE2Z UBN1 UBTF UCHL5 UCKL1 UFM1 UGCG UGDH UGT8 ULK1 UMPS UNC119B UNC13A UNC93A UNC93B1 UNG UPF2 UPF3A UQCC1 UQCR10 URB2 URM1 USF2 USP1 USP14 USP18 USP2 USP22 USP46 USP48 USP49 USP6NL USP7 UTP18 VAMP8 VAPA VAPB VARS1 VAT1 VBP1 VCP VEGFA VGF VOPP1 VPS11 VPS13A VPS16 VPS72 VPS9D1 VRK1 VRK3 VTI1B VTN VWA5A WAC WARS2 WASF2 WDCP WDHD1 WDR1 WDR11 WDR12 WDR13 WDR19 WDR26 WDR43 WDR44 WDR6 WDR70 WDR77 WDR91 WIZ WNT4 WRAP53 WRAP73 WSB2 WWC1 WWC2 WWTR1 XDH XKR8 XPC XPO1 XPO7 XPOT XRCC5 YBX3 YIPF4 YKT6 YLPM1 YPEL1 YPEL5 YTHDF1 YTHDF2 YWHAB ZBED8 ZBTB11 ZBTB17 ZBTB22 ZBTB3 ZBTB39 ZC2HC1A ZC3H11A ZC3H12A ZC3H13 ZC3H14 ZC3H4 ZC4H2 ZCCHC8 ZCWPW1 ZDHHC14 ZDHHC18 ZDHHC7 ZEB1 ZER1 ZFAND1 ZFAND6 ZFHX4 ZFP2 ZFP36 ZFP69B ZFR2 ZKSCAN3 ZMPSTE24 ZMYND10 ZMYND8 ZNF10 ZNF117 ZNF142 ZNF146 ZNF154 ZNF16 ZNF202 ZNF207 ZNF211 ZNF225 ZNF234 ZNF235 ZNF236 ZNF253 ZNF254 ZNF273 ZNF280D ZNF3 ZNF33B ZNF365 ZNF395 ZNF428 ZNF484 ZNF506 ZNF529 ZNF532 ZNF550 ZNF571 ZNF623 ZNF667 ZNF672 ZNF675 ZNF688 ZNF804A ZNF821 ZNF93 ZNHIT2 ZNHIT3 ZSCAN16 ZW10 ZWILCH ZWINT
